Paper: PMC9092806
Gene lists read by software from the paper's tables and supplementary files (Rummagene). Names were converted to human gene symbols, whatever the organism studied; row order is not kept.

Column: 12864_2022_8585_MOESM8_ESM.xlsx-Sheet1-gene
Caption: China. The primer synthesis template of the target gene is shown in Supplementary table S**5**  Additional file 8: Table S5. Primer sequence of target gene in qPCR experiment
Genes (26): WTAP, ISG15, BMP15, ALKBH5, GPX3, HOMER1, WNT11, ITGA2, RBM15, VIRMA, CYP1B1, FTO, YTHDC1, CCRL2, MMP16, YTHDC2, YTHDF3, BMP6, YTHDF1, BNC1, GAPDH, ZC3H13, P4HA3, METTL14, METTL3, YTHDF2

Column: 12864_2022_8585_MOESM7_ESM.xlsx-YO-PvsYO-A-Unnamed_7
Caption: m6A methylation was related to the mRNAs of differentially expressed genes (DEGs) (Supplementary table S**4**)  Additional file 7: Table S4. The combined analysis results of MERIP-seq and RNA-seq in YO-FvsA, YO-FvsP, and YO-PvsA groups
Genes (2171): HES1, FBXO25, EEA1, KLHL40, ARFIP2, SEC24B, SMTN, CCDC82, TEX2, YIPF3, LMF2, UBL7, RIC3, ENOPH1, ZRANB3, ALPK1, ATAT1, KLHDC8B, CCDC80, FAS, C5orf24, GRAMD4, GAS2L1, SLC9A7, MICAL1, PRKCZ, PDCD7, GDF9, JADE3, PREB, KCNH6, PACS2, FLVCR1, AKAP8, TMEM169, TONSL, FAM184A, ELFN2, NARS1, VPS16, PRUNE2, FBL, MED9, ZBTB49, VPS13C, CEP57, TIMP2, ZNF579, SLC10A5, CLIP2, ELOVL2, HDAC6, CPT2, THBD, NGDN, HELZ, BMP1, SAFB2, CRYBG1, SOCS6, MFAP1, ZNF782, RNF34, DTX2, CAST, TESC, GRIPAP1, RRP1B, CCDC39, TXNDC9, RETREG2, HOXD1, ZNF41, EBAG9, TMEM132B, LYPD6, REC8, RC3H1, ACTN4, HARS1, TENM3, IGLON5, EIF4E, PAQR8, TROAP, MRPL38, CCDC43, RHOF, NANP, GUCD1, INSYN1, SATB2, TMC6, RPN2, SOCS7, MCRS1, S1PR5, MCCC1, METTL16, TSPAN15, PPP1R10, ZCCHC10, TFPT, NOP9, ANKRD31, ERO1A, PPM1K, MRPS2, FIG4, ECI1, SPMIP4, KRCC1, RIPK3, BFSP1, NAGK, AHSA1, ACO1, L3HYPDH, GMEB1, CCDC92, FKBPL, TDP2, PPM1G, RNF2, MRPL53, DCAF17, EMSY, PPT2, TRIM33, AMBRA1, ABCA6, DNAJC24, VAT1, HNRNPUL1, ADCK2, ZZZ3, NR2C2, MRPS11, MAP3K9, GCNT3, MYD88, DIS3, SLC2A5, DPH2, OSBPL2, RSF1, C1orf198, CCDC174, ADORA2A, EPHB2, SLAIN2, NDOR1, MED6, TNNC2, BRINP3, TGFBRAP1, ALAS1, HNRNPH3, RBM26, KCNK6, ENOX2, SMAP1, BCL9, ITGB1BP1, MMS19, NLRC4, ST6GALNAC6, RPS19BP1, RAB30, EPHA7, OXNAD1, PCSK7, AOC2, PPAT, ARFRP1, MEF2A, SMCR8, RNF170, TCEAL9, MACROH2A1, MTSS1, CADM1, MCL1, H3-3A, SYNPO, GARRE1, ZBTB24, HENMT1, DLGAP4, TSLIG3B, SEMA4G, CLTC, TBC1D17, TEX264, DSTYK, CMYA5, PLEC, GDI1, SLC12A4, IRAK1, ABRAXAS1, NBAS, EVI5L, SLC4A2, DNAJC19, CHUK, TET1, EIF3H, SPRYD3, TFAP2C, MACF1, ZNF609, MINPP1, CALHM2, GARIN5A, H2AX, WDR44, PRDM2, DLGAP3, ARHGEF1, HAPLN3, ATP6V0D1, SFT2D3, AK1, LUC7L, CAPZA2, BCLAF3, KIF1C, AEN, CCDC25, DLL1, RNF6, ARHGAP35, ARHGEF2, STK32C, AJUBA, CCDC34, APC2, FUT7, POMGNT2, P4HB, GNPDA2, TAF12, NLRX1, RAB28, CCDC6, TLE3, CCND1, SUGP2, LINS1, NAA38, POLR1A, NXNL2, ERMARD, ANKRD6, BCL2L12, ZNF212, DFFB, GRIK2, PPP1CB, CCRL2, POLDIP2, ABHD16B, CERCAM, PLEKHF1, KIF3C, PEX1, UBR4, SDAD1, HCFC1, SRP72, SNX27, FKTN, RNF20, SLC5A6, ETV2, TGFB1, DYNC2I2, MRPL46, HSPA12A, PDGFB, UBIAD1, DGKQ, GLMN, HIC1, FUZ, GPATCH3, DPF3, LIPE, NFATC1, ITFG2, GCGR, TM9SF4, SERPING1, SUDS3, C20orf204, EDNRB, KALRN, SPAST, HM13, KCNMB4, LENG9, PDE4B, OXA1L, C5orf22, PPP1R37, WDFY3, SHLD2, LAMA2, ZNFX1, MECP2, GPR107, BRD2, SNX19, CHERP, NOP14, EXOC7, HTT, ANO6, PANK4, GNAI2, SUGT1, FAM170A, GJA10, CHRNE, TNK2, PAPPA, ADPRM, LAMB2, TINAGL1, ANKRD40, NCOA6, TEKT1, HK1, NMI, WDR33, MBD1, HOXD9, ZNF48, MARCHF2, COA5, MAP3K14, RASL11A, TAF1C, SYTL2, KIAA2013, SLC25A42, PSMA3, HSPH1, MOB3A, CNKSR3, SSC5D, GNB1L, CEP85L, SCRN2, KBTBD11, KLHL8, KCNJ1, DUS1L, SP1, MICALL1, TRIP12, CMSS1, GNMT, ECPAS, FBXO38, THAP1, SCFD2, TDRD7, STXBP3, NELFA, SIX4, AUTS2, AXIN1, SNUPN, TRADD, RSPH3, TOMM40L, SAMD9, BAIAP2, TK1, MRPS23, SEPTIN8, LRFN2, EWSR1, FIGNL1, PSRC1, IBTK, ZNF26, DNAH7, GPHN, NFATC2IP, MAPK8IP1, EPN3, SDR42E2, CPAP, PHYHIP, SDR42E1, AHCYL2, AK8, IMPACT, SIPA1L2, TSPYL2, ID1, SYSRN, GFUS, NOL8, LIN54, PEX14, ALDH18A1, ENKD1, LMAN2, DUSP12, ING3, THEMIS2, SMG6, KIAA1614, WDR75, HYAL3, TANC2, PGM3, RUFY4, PISD, PLCL1, TRMT61A, WDR91, CLK4, TAF4, MARCHF9, GNPNAT1, KLHDC4, ZC3H8, C1orf35, CNTRL, PARP4, FEZ2, RIOK1, COL26A1, RAPGEF1, HNRNPA1, ZBTB38, NRXN1, PDGFRL, THOP1, TRIP4, PCYT2, MTERF2, WWP1, USP13, C2CD3, MRPS33, SOSTDC1, CDH19, PM20D2, SLC10A3, RFC1, FARS2, NSUN3, MYO1E, FAM234A, ZC2HC1A, ACAA2, AFAP1, DHRS7, POLRMT, NIP7, RCOR1, RPAP2, TBC1D14, TFCP2, WAS, SLC25A26, TMED8, RPL36AL, FDFT1, FREM2, SLC25A53, PLSCR3, BICDL1, PUF60, RASIP1, SLC12A3, ZFAND4, PPP6R1, DHX29, TTC19, SPACA6, PCDH9, MAP2K3, TRMU, KLHL13, PPP1R3E, LRIT3, ERMP1, SYDE1, CASKIN2, MTRES1, ZMYND15, ZSWIM4, EMID1, VPS45, ECHDC1, MECOM, FMR1, XRCC1, FAM43A, DLG5, NHERF1, DENND5B, STK36, KIF5C, FGFR2, FUS, MAP3K6, ISOC1, LATS1, MTM1, HNRNPM, PROX1, USP9X, TBC1D9, AP1G2, SLC45A4, ADCK1, LRRC41, YEATS2, PDHA1, ARHGAP10, NUBPL, CAPZB, C7orf57, CIC, IFNGR1, ADGRL3, HCN1, PRCC, BRF2, HECTD1, KIF21A, RNF121, ZNF358, ANAPC4, HDGFL2, METAP1D, GPN2, PPIP5K2, TTC28, NCALD, GAREM2, AFG1L, SERAC1, RESF1, CRACR2A, ZBTB17, PTPN21, CDC5L, ANO8, PCDH15, TRAF1, SFI1, CXXC4, LIG1, SEMA3B, ZNF596, SEPTIN10, PTAFR, CHTOP, SLC9A5, IQCE, PDIK1L, CACNB1, PPP2R5C, SEC11C, PRAG1, ADCY9, PHC1, LTA, FAF1, USP33, TCEANC2, GTF3C5, BRCA1, CCSER2, PRICKLE2, VPS4B, LMBR1, TASOR, RTL9, CDS1, RORC, STX6, ZMYM4, RIMOC1, CDCA3, NSUN4, TMEM39B, WDR76, TRPM3, KIZ, DHX57, UNK, HERC1, TOMM34, HCFC2, UBE2O, SLX9, TPR, GPS1, PLXNB2, TRMO, FLOT1, CSPG4, EPN1, FAM13B, EPHX1, SASH1, NUDT19, TMEM81, PRKCSH, SLC25A12, SLC16A2, WASF3, CTNNA1, SNRNP25, WDR82, KRT10, SOS1, CDPF1, NUBP2, RPL19, N4BP2, PLEKHH2, PHTF1, SLC68A1, CCDC183, KDM6B, ZNF512B, RASAL2, DDX28, SLC39A14, CCNQ, PDPK1, RSRC2, SORBS1, CCDC17, TDP1, PSEN1, PAPOLG, ZNF514, SIN3B, BABAM1, ZDHHC23, MACIR, AKAP6, MIMS1, KCNC4, HDAC4, FOXN3, TMEM86B, MTCH1, PEX13, NIN, AP3M2, NUAK1, DOP1B, LLPH, RPS6, ABHD5, HSD17B8, UBN2, PASK, EVC2, ZNF227, LTBP4, CYP1B1, PDE2A, AAMP, CCN4, ARFGAP3, RRP12, CCDC120, HROB, STAT3, SMG5, CPA4, CSTF3, SLC35D1, SEMA4A, TSFM, PPM1N, FAM161B, CAPNS1, PAXX, ACSS1, ASB3, ZNF451, ADD1, TSC2, TMCO4, TXNDC15, MR1, ADRA1A, TIMM21, CRAMP1, LDB3, PRX, ZFC3H1, LSM14B, UCKL1, FGF2, POLR3H, BAP1, PAIP2B, LMO2, ABHD17B, PAG1, LMTK1, PPM1H, SPRYD4, MAPK1, LMCD1, SEC14L1, NCOA1, EIF1AD, PCBD2, ZNF710, RAB5A, HHEX, FGD5, ATPAF2, SEPTIN1, DSN1, IRF9, TMEM161A, RHPN2, SF3A3, UBE2M, LRR1, PLEKHO1, ELF2, ZNF653, TLCD5, IRGC, NOBOX, FNBP1L, C6orf62, CDK5RAP1, UFSP2, TNS2, SLC27A1, MARS2, HLCS, ZC3H12B, USP45, SLC12A9, PROP1, GGA3, TAF6, SENP2, EDC4, PRMT7, SMPD3, KCTD15, AMOTL2, FHDC1, BMAL1, TLR6, BRIX1, EFCAB5, ECE1, DCAF5, SUPT6H, COL6A5, RARB, SPATA24, MTMR2, CACUL1, ZNF668, CCDC97, TCEA2, CYTIP, NT5C1A, POLG2, HSPB3, ATOSB, WDTC1, MST1, GPCPD1, GNPAT, FAM110A, TXLNG, BORCS5, GOLGA5, PPP2R5A, ZNF532, ALKBH3, PLEKHM1, RNF169, DAZAP1, PTPRB, NUP205, HMBOX1, CHD1, DYNLT1, TMEM89, TLN2, NUP62, MDH1B, EMP3, RPS2, SBK1, SESN2, C1QTNF6, PRRC1, SELENOO, EFHD2, RTN2, PLEKHM3, PRADC1, ZBTB45, SERGEF, RIOK2, ZNF792, CCR10, SACK1H, LIG4, ERCC2, DIS3L2, PPP4R3B, SMARCE1, IL12RB2, ST6GAL1, ACAP1, POLR2E, MTCL2, GORAB, PAQR5, PPARGC1B, RENBP, MTUS1, ANKRD24, ZNF382, CROCC, ZNF335, CCDC18, IFT43, CAPRIN2, BSDC1, BRAT1, USP4, WDR24, FAM135A, ERICH5, AHI1, MFSD11, KANK3, CCM2L, SPRY3, CDC16, MED4, VARS1, NES, ZNF783, DTX4, ZNF202, FTO, NEURL1, SLC48A1, PDE6D, ACO2, ALDH3A2, NDUFS4, SCN2A, NUDCD3, SLC15A3, YIF1B, PCSK1, ZNF408, ZMYND8, PCDHGA4, ARFGAP1, IL17B, TPP1, ACAA1, DCAF13, PHF20L1, PARS2, TMEM127, ACSL5, ARVCF, NAB1, POLR3B, ADGRG1, ZFPM2, AKTIP, RBFOX2, TOR4A, NUDT13, DOK4, LPAR2, CYREN, SPNS1, C3orf38, KIF26B, NCAPH2, EPC2, MBTPS2, GOLM1, SS18, ELL, KCNAB3, GFER, HSF1, LAMA3, PTGFRN, ZNF384, FGD6, JMJD8, FLCN, NIPAL1, ZFP3, CCDC191, COA3, SLC4A5, ERCC6, ISCA1, ECM1, LEO1, AMOTL1, TAF4B, COA8, KAT2B, OPLAH, CHIC1, NCOR1, FBXO15, DHX8, RCL1, STAU1, DMXL1, GID8, CCDC188, EXOSC4, TSPAN18, VSIG10L, MPDU1, ZNF410, ARRB1, ZNF772, TNRC6B, RNF115, CHAF1B, RIPOR3, POLR3D, ZNF652, PARG, SDR39U1, ADTRP, ZNF274, UMPS, SLC47A1, JOSD1, IGF2BP3, TARBP2, CDK19, PLTP, EXOSC10, B3GNT8, EPB41, TCEAL1, ZC3H10, MOCOS, GLIS3, ATXN7L1, BLTP1, MRPL13, IL17RD, LRRC61, TOR1A, OSBPL7, COQ10B, EPS15L1, SMARCA4, PRDM11, RACGAP1, ARAP3, CLCN6, SSBP4, CALML4, BCR, PIEZO1, SLC39A3, TMEM165, APRT, SPG11, BCL11B, PCM1, MRPL22, ABHD14A, EHD2, SPATA7, NTN3, GALT, FASTKD1, MEAK7, TAMALIN, TMF1, MRPS9, PBX4, CNKSR1, RPL31, LONP1, LSM1, USP47, USF3, ABCF1, ZNF513, MYL12A, EXTL3, CEP290, SYNCRIP, NTRK2, POLR2C, BIN1, TPP2, NFIA, KLHL26, RNF40, SREBF1, RHBDF1, RMDN1, DCAF8, UTP3, RUFY1, WDR53, ZBTB35, CCDC12, TATDN3, NDUFB11, RNF111, ST7L, MANBAL, ZC3H12C, CYB5R1, PLCD1, PRSS33, CIAO3, KATNBL1, PDSS2, FBRS, ASAP2, NECAP2, CLEC11A, ADAMTS15, PRDM16, CTR9, KMT2C, SETD7, CC2D1A, NMRAL1, ZFP1, RSPO1, ARHGEF11, SAP30L, TMEM51, GJC2, FASTKD5, ZNF536, OGG1, FAM124A, MTHFR, WDR93, CCNL1, CEP85, MYO7B, TM4SF1, ESRP1, LRP6, PPP2R2A, CDK5R2, PTPN23, NYNRIN, PRPF6, DAB2IP, PPP4C, BTAF1, POPDC3, ATP5F1B, KCNB2, GPKOW, CASP9, DOK3, PIAS4, COL6A6, XPA, BAZ1B, COLQ, CBLN3, ANAPC2, RANBP2, PRR14L, CSNK1D, H1-2, GMEB2, MAX, TIMM44, ERCC4, PARP10, TMEM117, DMAC2, NOSIP, CGRRF1, SCRG1, MN1, FRY, TMCO2, TMPO, RXRB, DCLRE1A, GABARAPL2, GOSR1, TIAM1, STARD13, PHB2, CLDN1, MAP1S, SLC25A23, TRAPPC3, MCM2, GSDMB, GLI4, CDC37, IFT172, NR5A2, ST3GAL4, PLOD3, TOMM70, ZNF74, SLC22A15, AFAP1L2, RCHY1, FAM234B, PCDHAC2, TEK, SPATA2, CCNE1, HIVEP3, THAP11, ITGA1, TERF2, SH3PXD2A, H2BC12, DUSP6, PRMT6, TJAP1, PDK2, AMN1, ZCCHC7, LIG3, ERBB2, ZFP90, LARP4B, SLC12A2, RAB42, CA11, NOL6, MRTFB, DENND5A, PHLDB2, NUDT17, TRIM65, KAT2A, SOX9, WASL, ZNF226, NRG2, GPX3, SNW1, MRPL27, ACYP1, ALPK2, GPSM1, NMNAT2, HSPA12B, ATXN7L3, RGS3, EP300, FITM2, MAP1A, PFDN1, ARL10, SLC25A4, ANKRD35, NFKBID, DNAJC2, KIAA0513, PBRM1, ORC6, PHYHD1, LRRC1, TRIOBP, CDC42SE2, GSK3B, SUGP1, ZDHHC12, SSBP1, POU6F2, GALNT7, TRMT10C, PHF20, ABCA3, WDR45B, SYT17, SDF4, RIPOR2, RWDD1, TLE2, ZC3H18, KCNAB2, COQ8B, DGCR8, ZNF768, MCM3AP, NALF1, MICOS13, DCUN1D5, MORC2, KDM5B, CTIF, YJEFN3, SHE, MMP16, MKNK2, FARSA, RCC1, SLC35D4, RAI1, TMCC2, NOVA2, TLR7, RHOT2, C9orf78, TRAPPC14, OTUD6B, SLC6A4, EVPL, ABL2, DNMT3A, DDAH2, SAYSD1, SLC9B1, MICALL2, PRCP, COL5A3, FAF2, GTF3A, ALG12, PLEKHD1, MBTPS1, IDH3B, LMF1, SMIM17, ERI2, QSER1, TGFB1I1, OSGEPL1, TMEM102, PARP11, UBQLN2, TRNAU1AP, CPSF2, FHIP2B, INKA2, IGSF9B, B3GALT4, SMARCA2, ZGLP1, PTGES2, RRP1, ITGA2, MAP2K5, SERPINB1, NDUFB7, LSR, COBL, GLRX5, DCUN1D3, RAVER2, CAPRIN1, FMO4, OXSM, NKX3-2, HEMK1, NR1D2, CTDP1, ASPSCR1, PCDH7, CACNA1G, PSMB7, TMEM98, NAGPA, NLRP14, ASB6, WDR41, VPS54, LARP1B, MDN1, APLP2, CC2D2A, CACYBP, HS1BP3, GAS6, PCNX1, RIC1, CCDC186, NPHP4, AMER1, CRELD1, NAPA, XPNPEP2, KCNB1, PWWP3A, FAT4, RABL6, PPP2R5D, ZEB2, HAPSTR1, AVPR2, FKBP14, DYSF, NAV3, GPAA1, FRA10AC1, KIFC3, ZNF423, NECTIN2, TESK2, KIF14, ARK2N, PHKA2, TRAP1, GRIK5, PDE8A, NUCB1, WNT5B, NPRL3, AKAP11, PJA1, CLPX, ASTE1, PHF2, MPI, SLC38A5, TMUB2, AIRIM, BLTP3A, SBSN, DNASE2, RNASEH2B, F8, SRSF6, DDHD2, VPS13D, TMEM11, DHX32, DMAP1, F5, MTHFD1, MED8, SV2A, ZNF572, ZNF394, ZDHHC20, KIAA1958, DDX50, CPT1B, ICA1, QSOX1, CBX7, MAF1, FBXO42, TPRN, ZDHHC14, ADGRE5, FRMPD4, APPL1, ATF7IP2, RPL23, MSR1, SMTNL2, SYNJ2BP, CXXC5, TBC1D2B, C1orf54, MBD5, HAUS3, EXOC8, DROSHA, DYNLL2, DUSP28, JSRP1, RFXANK, APBA3, CLMN, TTC4, AFF1, SCNM1, SLC39A8, SLC9D1, EIPR1, MRPL20, POLR1G, ARHGEF19, CCNI, ANKS1A, EN1, TIAL1, CCDC88A, KLHL5, MLKL, DHX15, ANXA6, FAN1, MRPS5, GOLGA1, LRRC8A, ADPRH, UQCRC1, UBE2H, GPR37, MCM9, POLN, MIDEAS, THAP2, PPRC1, PDZD9, PNO1, IDH3A, AAMDC, RABEP1, WDR5B, GPM6B, PCF11, SIPA1L3, INTS12, TAF1A, TUBGCP2, MED22, ST3GAL6, SIK2, SASS6, PCDH8, PRDM1, SNAPC5, KBTBD3, UBTF, RAB24, LRRC46, NFX1, SPRTN, SPOUT1, ZDHHC5, PLAGL1, CUL7, ZNF646, DDRGK1, KATNB1, SUSD6, RAB8B, DTD2, NTN4, DRG2, MIPEP, ATP8A2, KDM3A, ANKRD17, WT1, AEBP2, C2orf42, MRPS30, MTREX, ATP13A1, PCDHB14, DHX16, PIM3, PAXIP1, MED29, GPNMB, NQO1, NOLC1, UBAP1, TBL3, LATS2, RAB11FIP5, DDX11, AP3B1, CCDC50, QTRT1, SDK2, GPR19, C12orf60, MTMR6, WDR25, SOCS5, MATCAP1, ERAS, MEX3A, POLI, SLC71A1, AEBP1, MGME1, PNPLA8, UBE2I, EPS15, SLC25A36, RFC2, DENND2D, UTP6, CENPC, KIF9, CYB5B, ZNF471, TEDC2, BCL10, ARMC6, SUPT20H, CCNL2, MYH10, PTPN4, SENP7, TOM1L2, UFD1, DDX47, SEPTIN6, BAHCC1, PFDN5, SRPK3, ACVR2A, STS, CDT1, KIFC2, RMND1, MRGBP, ZNF462, WDR45, ZC3H6, RLF, GCNT2, INPP5J, TUSC3, PLEKHA5, PXDC1, GPBP1L1, NRBF2, ANKRD34A, TBL2, HYAL2, CLDN15, ZNF574, COX10, STAB1, RNF182, HIC2, NAA35, NLGN3, SSR3, STAG2, TOMM22, EFNB1, ZFYVE16, RUVBL2, SPTAN1, FBH1, ALAD, STX10, SCAF8, PHF12, PHYHIPL, PSTK, PCGF1, COX7A1, RASSF4, THSD1, ESCO1, SPEN, ACOT8, RRAGD, ZC3HC1, UBR2, KL, RCC2, PARVG, CEP350, PDE4A, NKD2, RAP1A, ELAC1, ABCG4, CAMK4, NSUN2, CHMP2A, WDSUB1, CEP152, BRPF1, PTAR1, ZNF444, CDK10, FEZ1, PDCD2, TMEM168, NENF, KCNN3, RHBDL3, DPH1, TCF20, PIBF1, SFSWAP, UNC5B, CTNS, TNFAIP3, RET, SLC16A6, SYNDIG1, SNX13, ZNF76, SLTM, VANGL2, EP400, MARS1, DCDC2B, ADGRL1, CEMIP2, INPP4A, ATRX, CIRBP, UBN1, TIMM17B, TBC1D12, CSTF2, ITPRIPL1, MITD1, REPIN1, GPR45, ABI3, TSPAN14, FRMD3, JMJD4, TMEM266, STAP2, HEPH, UBASH3A, FBXO8, ALS2, MSANTD2, MLLT6, EID2, MAPK8IP2, GRK3, TMEM179, LPAR5, GOLGA3, POLD2, TTPAL, BAG5, SUFU, MAN2C1, XRCC6, SRSF11, TCN2, PPP1R12B, RFFL, PNPLA6, EXOSC5, TMEM132E, GSPT1, CAPN10, VPS8, KHK, PTBP3, EXTL1, FBLN2, ARF5, WDR48, MON1B, PPM1A, MYO9A, TFB2M, TEFM, ACTRT3, TULP1, BLOC1S6, KLHL21, SCUBE1, BCAT2, RRP9, MCM5, HMGXB3, GRPEL1, NME6, MRPS18C, HYLS1, ELAPOR2, IKBKG, ABTB2, MFSD6L, MTRR, TMEM178A, EIF2B5, TMEM161B, ATG7, EXOSC3, DENND3, SLC7A7, DNAJC15, RPL14, WNT11, GUK1, POLR1C, HACD2, MAPK11, REV1, ARHGEF10L, CLP1, ZNF592, AIMP2, MOSPD1, RADIL, TIPRL, GABBR1, LIMK2, BPTF, POLD1, PIK3R4, CEP43, MIB2, CHMP7, ZFP82, FAM204A, ZNHIT1, BRD1, PSMC2, RPAP3, KCTD17, EXOSC8, ZFAT, TWNK, COQ3, ALDH4A1, TSR1, NHS, DDHD1, RMND5B, AFF4, SUV39H1, GHSR, EPHA5, BNIP1, MOV10, ATP23, GRAMD1A, CTNNBL1, RALY, SERTAD2, NBEA, CEP97, RPUSD1, CBX6, CCDC149, MRPL52, OBSL1, PPHLN1, RBM10, FANCE, ZNF599, PRPF31, NET1, ZNF385A, CHADL, BTK, POFUT4, SPTLC3, PNKD, RHOU, MBOAT7, CC2D1B, RTF2, THEM6, LRP4, DHX58, FCSK, SGO2, SMIM13, TAF3, H1-0, ABL1, GGN, RCAN3, ZSWIM5, EPDR1, TEX15, ARHGEF15, ASXL3, FGB, TMEM126B, INTS6, NRDE2, FBXO9, TRA2B, POLR3A, NFAT5, MTFR1L, PWWP2A, ARHGAP29, LCTL, FNIP2, MTMR14, PLXDC1, DRC11, MAML1, SNRNP200, TMEM150B, LYSMD4, GTF3C1, NFIX, ACADVL, DTNBP1, AUP1, NMNAT3, QRICH1, KDM4B, PIK3C2B, PSEN2, DCTN3, RARA, VASH1, SPATA17, NASP, DARS2, OSCP1, FANCG, TPD52L2, MYH7B, PANX1, KAT6B, FAM169A, PARP8, EIF2A, MAD2L1BP, MMS22L, PIGQ, SYNE2, TIMM10, CCSER1, RIMKLB, WDR83, AKT2, SLC35B3, TRIP6, CDC123, GABRA4, NOS1AP, NT5C3B, DOHH, RILPL1, SMAD7, DDX24, MRPL58, BOP1, BRD8, TRIT1, PARD6G, SLC25A29, USHBP1, DGAT1, GCC2, TCAF1, RIMS3, SLC39A5, STEAP3, MAPKAPK2, OTUD5, RNF25, SIL1, LRRC75A, C16orf46, PACSIN2, MIPOL1, MRNIP, CDCP1, UNC80, TOR1B, C6orf136, MTG2, CDC26, SKIL, RBM17, FZD6, BCL2L2, ZNF800, CHTF18, STK11IP, CST3, PMM1, AIF1, SLC8A2, SOCS4, LUC7L3, PGBD1, DENND1B, PIGT, TANC1, DTNB, JAG1, ZDHHC8, EEF2, RPS6KC1, STK17A, PSMC5, SLC22A17, BICD1, MCRIP2, RABEPK, PARP9, MSL1, GIT2, ACTR1B, ADCY6, MCUB, ITGA2B, MYO5A, ERC1, WFIKKN1, PPP3CA, PEX16, PVR, KDM5C, MTOR, HNMT, TUBB2A, ZC3H13, PHACTR2, ZBTB37, LHX6, TAF8, GSDMD, CORO6, POMT2, MINK1, MCC, TERF1, NOTCH3, IQUB, UBXN6, RAB15, BRCA2, TOMM7, ZNF454, TENM2, DPYSL3, NDUFS3, PRKCE, PSMB2, RRP8, TCF3, DENND2B, ITGB8, MORC4, TSTD2, PIAS2, XPO1, UBE2T, GRK5, CAMK1, CFAP300, TOP2B, FZD2, RAB11FIP1, FICD, CARD9, LOXL3, DHTKD1, YLPM1, PPP1R9A, ADAP1, LAS1L, P2RY8, WRAP73, KBTBD4, FAM111B, EIF2AK2, POLR1F, FER, ACAD8, DNAJA4, ZC3H7B, ZCCHC14, TMEM259, IL12RB1, CBFA2T2, PPP1R7, BIN3, INTS15, PROSER1, UBXN11, CDK5RAP3, CNOT1, PPP3CC, PSMD8, CASKIN1, PCYT1B, RUNX2, INO80D, ADAT1, HHIPL1, KIF7, NOL10, MINDY2, PINK1, GBGT1, CAAP1, CCDC150, TBC1D2, PTPN18, STRN3, PRKAR2A, ZFTRAF1, GALNT12, TET3, CAMTA2, RBM22, PDYN, PTGR3, HOXB5, COMMD9, SGMS2, MYCBPAP, USP48, XPNPEP1, C5AR2, DERPC, DMWD, TUBA1C, PEX11B, MPHOSPH6, SPATA2L, TRIM6, ADSS2, ZNF521, CCR5, ANKRD42, PCDH17, EEIG1, PLPP7, MLX, MON1A, NDNF, NF1, NOL11, FGF12, PRPF8, HIGD1B, DDX5, UPF3B, UBXN4, POLB, HEXD, MINDY4, MBLAC1, CHD6, AMER2, OXSR1, NCOA5, APBB1, MAP3K13, TRAPPC5, SRSF12, PGM5, DCTN1, CAMK1D, WDR46, SLC45A3, KPNA6, DYRK1B, BAIAP2L2, SORBS2, ZSWIM9, PYGB, SPTBN1, WFDC1, DCAF10, USF1, TAF5, CD99L2, PJVK, C3orf70, PCIF1, REXO5, ZNF354B, EMC10, MED14, ITGA10, FMC1, CEP89, ACTN1, ARMC9, SAMD4A, USP34, SERTAD1, KIF18A, HYCC2, CCDC171, NR2F6, TMPRSS6, FBXL14, RBM11, MND1, ZNF362, ERCC6L2, RGP1, SECISBP2, CCDC102A, TXLNA, ABHD17A, TMEM214, MYG1, CTSK, TADA1, MAGEH1, WDR81, BICC1, ATG2B, SYMPK, MRPS7, SMPD2, TUBA1B, APP, DHX36, FCER1A, ZMYM5, BCL11A, NAPRT, ANK1, TBC1D15, TIMM50, PARP1, ARFGEF3, TMEM25, CSF3R, LRRC24, AP3D1, CCDC28A, SUCO, FANCM, UGT8, MSH3, SMARCB1, ZFP62, STARD3, TCFL5, OTOP1, FAM168A, GPR161, PITRM1, POLH, KCNA2, HPS3, CNOT6, PPP1R3F, UBP1, GPLD1, ZBTB46
